Source: Rummagene, which extracts columns of genes from supplementary tables. Genes are given as human symbols even where the study used another organism, and not in the table's order.

Genes (7): ACER3 AGK PLAAT1 PLAAT2 PLAAT3 PLAAT4 PTGS2
Column: cimb-45-00618.nxml--Gene_ID
Caption: to citrate synthase precipitates [34]. A few other high-scoring candidate proteins are detailed in **Table 2**  Top proteins ranked according to their association with CVD-literature-selected lipids. Full table is available as Supplementary Table S6PTGS2AGKACER3PLAAT2PLAAT3PLAAT1PLAAT4

Paper: PMC10742042
